Gene lists read by software from the paper's tables and supplementary files (Rummagene). Names were converted to human gene symbols, whatever the organism studied; row order is not kept.

Genes (10): CAPNS1 RPS15A EEF1G YBX1 ACTB RPL5 RPL14 DDOST GAPDH HSPA9
Column: animals-14-02479.nxml-Table_1-Gene; animals-14-02479.nxml-Table_2-Gene

Paper: PMC11394193
